Paper: PMC9894220 (part 7 of 8)
Gene lists read by software from the paper's tables and supplementary files (Rummagene). Names were converted to human gene symbols, whatever the organism studied; row order is not kept.

Column: pnas.2208900119.sd01.xlsx-7-Unnamed_2
Caption: Dataset S01 (XLSX)  Click here for additional data file
Genes (1773): RCBTB1, CYP20A1, HSPBP1, CRTAP, ILF2, XPO6, GPHN, STMN1, EHD2, GARRE1, RPL12, PARP9, NUP153, OARD1, EIF3CL, ARHGEF26, GCN1, MDC1, PICALM, GTPBP1, CSE1L, LYST, DENND1A, MKKS, KARS1, RPL5, ARFGAP3, SRP72, ANAPC1, SCAMP2, MAF, AP2S1, SLC25A13, ZNF831, ATG2A, QSER1, HECTD1, IKZF5, SLC30A7, SPTAN1, NSUN5, CEP131, AGL, PRR14L, SLC35A3, ANAPC5, HIPK1, SELENON, FEN1, URB2, HNRNPDL, SECISBP2, OSBPL10, PRCC, ZBTB7B, GSDME, ORC3, STX18, RAD51D, GPAM, ALAS1, WDR72, EXOC6B, SPANXB1, TDG, CKAP4, GRHPR, EXOC2, NSUN2, KLHL41, TRPV2, AAAS, CDK6, TPCN1, DCTN3, PHRF1, PHB1, RPL26, ZBTB43, SS18, HBB, BRCA1, BAIAP2, HSPB9, UBE2Q1, RHOC, METTL4, KPNB1, KIF14, RPTOR, AXDND1, KRT8, GGNBP2, XIAP, FAM135A, PROP1, LRPPRC, HSPE1, CHCHD6, CAPN2, YTHDF3, MRPL43, GTF2E2, MED6, PSMB4, BAZ2A, DNAAF5, IL6ST, CDK5RAP2, MAP3K7, KMT5A, RAP1GDS1, RBBP4, TIMM23B, FBXO32, S100PBP, NOL6, MYL6, FANCC, PARP1, PODXL2, RBM12, GGA2, NME9, BABAM2, TACC3, TSC2, CEP41, BCAN, CCNB1, YWHAQ, DMRTA2, RMDN1, APPBP2, SYNM, GPATCH11, CCT6A, SENP7, USP17L10, SPRTN, GTF2IRD1, WDR3, KTN1, PI4KB, CFL1, MYO10, ABCC4, KDM3B, ENO1, TMED4, PLK1, SSH2, INPP5F, PRELID3B, DNMBP, TSEN34, NDUFA11, SCN5A, DGCR6L, DMTF1, PPP1CA, ATP5MF, DDX1, ANKS3, LIG3, GAK, ATP6V0C, UBL5, RSU1, MALRD1, GPN3, PARVA, TOP1, TANC1, CPSF2, RPLP1, LRCH1, IL16, HSPA4L, TGFB1, HDAC7, APP, SNX33, EIF4G3, ALB, UBR4, EEF1A1, MTHFD1, MFSD12, FBXW11, HSPD1, CBX4, PFDN5, COXFA4, DDB1, BRCA2, CSTF2T, PA2G4, EIF3A, EIF2S3, MINDY4, PIGH, USP11, ABI3, WDR26, CYGB, KAT6A, TMCO1, VAT1, SCRIB, EME1, SUPT6H, COMMD8, PLK2, FANCI, SCAF4, BRD4, PRKD2, AP1G1, GGA3, TAF1B, SCNN1A, PCCB, NOC3L, EFR3B, DDX3Y, CATSPERE, SERPINF1, MICU2, AFG3L2, KAZN, LLPH, RUVBL1, POLA1, STXBP4, KANSL3, CHD6, SON, MAN2B2, PLEKHH1, PREPL, WASHC5, ELMO2, RPS2, WDR36, MED12, H4C1, KIF5B, ORC2, MITF, UBXN8, TRIM37, SF3B3, CTNND2, ATP6V0D1, DHX9, MAGEE1, GPS1, INTS13, ECPAS, AKAP8L, HNRNPAB, NCSTN, TOP2A, COBL, CCT3, AP5B1, PIGV, STAT1, SLC1A1, XPNPEP1, UBA1, TOB1, CEMIP2, HSPB1, STXBP3, GAPDH, USP24, RPL35, ORC4, DGAT1, SMIM13, EIF2S1, IDH1, ACBD6, GPR143, UEVLD, SGK1, VPS35, CUL7, CCZ1B, PRKDC, PCNX3, MAST3, CD84, ADAT1, AKAP1, KRT7, INTS5, ESRRA, DLG5, ERGIC3, CACNA1H, ERLIN1, MAN1B1, GTF3C2, CACNA2D1, SOX4, CDC23, URGCP, ZZEF1, GNAI3, KRTCAP2, OOSP2, BUB1B, COPB2, ZBTB38, PTPRZ1, YIF1A, LEMD2, SPC25, ARMC9, WDR7, CDKAL1, IGF2BP3, DDX6, FTCD, IL1RAP, ITGA6, TRIM33, H1-0, CDK12, ASCC3, SMO, EXD2, TGM6, RBPMS, ATP6AP2, PLS3, STYK1, DNAH6, HNRNPD, KRT1, CPM, MRPL44, USP39, ANKRD44, SEL1L3, REEP3, NUP155, SRP14, GPR37L1, USP22, ATAD1, DENND11, CNOT1, NBEAL1, RPL13A, INSC, TAF2, ADD3, ZFYVE1, YAP1, IQGAP1, ZFP36L2, PPIA, CLP1, C21orf91, PSMB7, TYW2, CARD10, ARID4B, ESCO2, NAT10, VMA12, PARP14, FNDC3B, GTPBP2, EEF2KMT, NPLOC4, AKAP12, HNRNPH1, DEGS1, HEBP1, ARPC4, PEX26, LMNA, AK3, COPG1, HCFC1, XPO4, GIT2, RANBP6, HEXB, BAHD1, SUMO2, IGHMBP2, DUS1L, PTER, PRKAG1, G3BP1, MAP4, EFHD1, SPTY2D1, PNN, EIF3I, ABCA6, UCK1, LRCH3, ELF1, IGBP1, MESD, TMEM69, ZFYVE16, USP16, SETD1B, ARL6IP1, DIP2C, ABCC2, ZSWIM8, STK17A, ERGIC1, PHF3, PSMG1, PRPF19, SEC22B, TIMM17A, EIF3F, APOO, ACOT7, LIG1, SMC3, DBF4, PIGO, SLC6A1, ABCF2, GNB1, CCDC149, TMEM67, LUZP1, IARS1, ODC1, SNRNP200, PNMA8A, MAN1C1, BRAT1, SPCS2, PUM1, TOP3B, SDC3, UHRF1, CTBS, TOMM22, CEP290, PRPF8, ZNF318, NT5C3A, PEG10, BUD23, CLINT1, ARHGEF18, RB1, PPP3R2, LRRC1, ABCA1, DUSP4, PNKP, PCNA, ATRN, ITGB3BP, FRG1, GRIK2, SMYD4, RMP64, PKN1, JUN, YY1, PWP1, ANXA2, GUF1, BCL9, EPS8L1, TWF2, SEC14L1, ID2, KANK2, HMCES, DOHH, MADD, SBNO1, KLHL22, HNRNPA2B1, MEN1, COX5A, EPS15, MTOR, HSP90AA1, IRAK2, RILPL1, CCAR1, SRA1, CLUH, ASCC1, HTT, CLTC, ACOX1, IK, LRBA, ARHGAP17, GNB5, MTREX, CIB1, ARFIP2, SPTBN1, ATF7, SREBF2, TACC1, BICD2, TAP2, KRT9, ARHGEF17, TRIM28, FLNA, KAT14, GTF3C1, ATP6V0B, RFLNB, DUSP6, APOB, SND1, SEC24C, SUPT16H, MTCL1, HADHA, RTRAF, TOM1, HMGCS1, PIK3C2A, PET117, SLC12A9, COPS6, BBS5, MORF4L1, CEP295, POLDIP3, TMEM41B, TBC1D5, PHF20L1, TMED9, DIDO1, RAI1, ATP1A2, HNRNPA1, PMEL, MTHFD2, PSME3, ENDOG, SLC1A4, RAB6A, KRT10, ZNF783, PCNX2, WASHC4, C2, USP34, SLC3A2, TPP1, TMEM132B, NCAPD2, SOX6, MET, USP7, RAD54B, CAD, STRAP, FERMT2, BCL3, SNRPD2, STEEP1, YWHAZ, RBM12B, STRADA, LAMB2, PSMB6, UTP25, IFT172, WWTR1, RFC5, ZMYM2, NOL10, PRELID1, TPX2, METAP2, DCT, LONP2, NIBAN2, COPS7A, RNMT, PSMD12, VPS13D, DYNC1I1, NTRK1, RRAGA, BAG5, TCF4, PLIN2, MDN1, ISOC2, NUCKS1, DDRGK1, KIF4A, SALL2, CCND1, BORCS5, UTP4, SQLE, UPF1, ODF2, PIEZO2, PLS1, AFF4, XRCC5, YPEL5, MACROH2A1, TNPO3, ACVR1, GPX1, RAB32, MAP2K7, TRIM63, PSMD2, ENO4, PPCDC, IFT27, RGS10, KIF11, TECPR1, EIF5A, TASOR, PARP10, USF1, DNMT1, UBE2T, ARMC8, MAPRE2, TAPBP, PAGE5, CLCN6, NDUFA6, SLC18A2, TRIM2, SF3A1, MSMO1, STBD1, ATP6V1A, OSMR, CREBBP, RALGAPB, G2E3, KHDRBS1, EIF2AK2, ATP6V0A1, MATN2, USF3, RBM4B, POLR3D, SPAG7, GPN1, HIBADH, ROPN1B, GAPVD1, NQO1, ARPC1B, SHTN1, USP19, DCTN1, AHCTF1, FAM187A, KIF21A, HEATR6, TMEM126A, MEGF10, TULP3, CDC42BPA, TIMM50, FBXL7, NME2, TRRAP, NNT, PPP1R12B, VPS29, KYNU, SCD, ACSL3, PRKCA, ABR, PSMA4, POMP, CABLES1, SLC44A1, HERC3, NCDN, RASSF8, ABCG2, NAGLU, KIF1A, EEF1E1, EXOC5, DCAF13, KYAT3, RNF213, KDM5C, GPM6B, GPRIN3, PSMD7, TBX2, FAM199X, NAV2, RUSF1, BTBD6, RIF1, IPO9, PRAME, DROSHA, LGALS3BP, RBM23, TBL1XR1, SCFD1, PTPRS, EIF3H, UQCC5, GMPR, INF2, TUBGCP5, VPS33B, NOP2, HRH1, PABPC1, ST13, DRC10, HSF2, ZP3, TMEM164, TXNDC5, CCDC88A, CELF1, TNPO2, NUP205, ZNF335, PROS1, FARP2, CCNDBP1, NES, HNRNPM, CPN1, LARS1, EHMT1, ATXN10, RALA, MRFAP1, VEPH1, CLIC4, COPG2, MAGEA12, NDUFS5, PSMD14, ASRGL1, ANKHD1, SLC25A3, ARRDC1, MMADHC, TSLIG2, HACD3, DHX15, ZNF16, SPHK2, NFE2L2, SESN2, TYR, SIGMAR1, EHD4, DEPDC1B, SLC38A10, MED16, POLR3G, GTF2H2, POLR3C, PRRC2C, PPP4R3B, RBM34, SIX4, AURKB, SENP6, VIM, CRK, SMC5, PSMC2, PALM2AKAP2, TIMMDC1, OAS3, NUF2, CSDE1, HPS5, SERPINB6, ADCK5, FCHO2, COA3, SAMM50, DNAJA1, PUM3, ZNF573, PSMA5, ZMIZ1, NPL, TRIM46, DDX24, ANKRD52, KPNA5, COG4, CEP15, NELFA, ADGRG6, HEATR1, MAGED2, CLASP1, EVI5, SOX10, SNTB2, CCT4, HIF1A, AHCY, BTBD2, RBBP5, SREBF1, TCF7, GATD1, MYO5A, RPL23A, COPS8, APOOL, H2BC5, IFT57, SYTL2, UNC45A, ELP4, PPP1R12A, RRBP1, ABCC9, CEP250, SIK2, UCKL1, LDHA, P3H4, SELENOF, BAZ1B, GPAT3, ATP6V1H, SCOC, STAM, ARHGAP25, NCBP1, PARP4, HSD17B11, CLPTM1, MLF1, CHD4, HSF1, GMPR2, HARS1, RAD21, AGPAT3, RPA2, ACTR3B, DHX8, PPP1CB, USP42, RPL35A, ERCC5, LRWD1, GPR146, UBA3, RAB34, NAA20, RRM1, RNF215, PRKCQ, ETFB, SSR4, ZMIZ2, RPL30, CHPF, TARS1, PRDM4, TFAP2A, KDM5B, KRT18, CUL2, ASB6, DNTTIP2, CPOX, PDCD5, AHNAK, PDIA4, GYG2, HSPA8, TBK1, STK39, NCKAP5L, PFAS, IFT81, SESN1, DHX29, ARPC1A, HSPH1, C5orf34, TUSC3, DDX49, SLC75A1, NUP133, SRRM2, SEC61A1, NPAT, TSNAX, STXBP1, NENF, MED20, MGMT, FBXL18, TIMCC, RGR, IRS2, CPNE8, LAMB3, USP9Y, IPO8, ATAT1, BZW2, EHHADH, ELP3, METTL9, ATP6V1D, PANK2, FLNB, VPS53, ARNT, PRUNE2, ZC3HAV1, OGT, BLOC1S1, PRPSAP1, PCLO, STK32A, RPRD2, UBE2B, NUP50, RAN, KLHL5, AARSD1, NR4A3, GPKOW, PSIP1, ENC1, SENP5, HDC, CNST, ABCA13, TAGLN, PIGT, SNRPB2, PDE4DIP, RPS3A, ZWINT, ZNF445, WDR48, LPP, CHTF8, EXOSC4, GNB2, MRPS7, SLC38A1, PSMA1, UBE2S, FGFR1OP2, TBC1D16, PABPC4, KPNA2, USP10, NDUFB4, GNPAT, MCM5, POSTN, MRGPRD, BACE2, SHC1, WDR75, NUDT13, SEC23B, TRMT1, ELOVL1, DYNC1H1, SMS, PPP4R1, PIEZO1, VTA1, PATZ1, FBXO11, PRDM15, RPS3, MDP1, ATOX1, CCNE2, YTHDF2, SMNDC1, PRKAR1A, IST1, CPQ, NEDD9, FUZ, PGK1, DDX55, MAGED1, GSTO1, UTRN, ATP2C1, CCNI, RAB11A, GSPT1, COMMD4, RET, RPS10, IFI30, PRPF6, RSL1D1, MRPL19, MTA2, ACTL6A, CFB, FAF2, RPL32, EIF4H, CCDC13, ANP32E, CAMTA1, CCDC14, AGPS, CUL4B, OCA2, IWS1, BTG1, HSD17B14, PPP2R1B, ALDOA, SEC11A, UBE4B, KDM5A, SEM1, PSMD1, NCOA1, TOP2B, NCKAP1L, FLVCR1, VPS39, TYRP1, SMC4, CAST, SIL1, PSME4, ANAPC7, NSD3, BZW1, PEX3, ITM2C, FAM50A, GRIPAP1, HNRNPL, SPART, ANK2, SMARCC2, SF3B1, ARHGAP29, TAB1, BIRC6, SHQ1, ARHGAP35, XYLB, OBSL1, SETD7, OS9, CTSD, SPTLC2, SEPSECS, CLIP1, LTAP1, GREB1, NOVA2, SEL1L, ZNF827, CD93, DSTN, FDPS, GOLGB1, RNF20, SYNE2, RPS8, SNTB1, TSC22D3, ATP2B4, MCL1, SLC20A2, CD99L2, DLGAP4, DNAJC10, NTMT1, CAMSAP2, EIF4A3, ADRB1, POP7, CTNNB1, NMRAL1, ATRX, TFRC, CDC6, ZXDC, PTGR3, ZYG11B, TOPBP1, DES, TALDO1, ARF3, ACTB, SH3BP4, INTS3, PXMP4, UBR5, CASP2, SECISBP2L, ARHGEF3, KDM1B, SLC45A2, FARP1, YME1L1, FTO, SUPT5H, WLS, TTC39B, KIF1B, IRF4, SHCBP1, MICA, RPAP1, CENPF, KIFAP3, VAPB, ABL2, ATP6V1C1, NCLN, RCOR1, RNF19A, AIFM1, IP6K2, RINT1, DDX52, JPT1, UTP14A, ORAI3, RHOBTB3, CHI3L2, TMEM244, OR4D10, PFDN6, MAFG, SPTLC1, NUCLEOLIN, TTR, MFGE8, XPO5, ATP1A1, ZNF143, TM9SF1, SLC35B3, AAMP, FBXW8, OPN4, KCNAB2, NCAPG, MED23, KLHL7, NCOR2, RPL3, CELSR1, VCPIP1, RNPEP, DENND4B, FBXO21, TRIM23, PELP1, GBA1, SPAG16, ZMYND8, ACCSL, TAP1, EEF2, PCBD1, AKAP6, NLRC4, AP3D1, GPD2, BTBD9, TUBA1B, DNAH12, PATL1, ABI2, SNU13, SCARB1, TELO2, EIF4G2, MCM4, TSLIG3A, ECD, PRKAR2A, SRXN1, AP3M2, SCP2, FAM76B, HIP1R, MAD2L2, DUS2, IMPDH2, GATC, SHMT1, KDM1A, DAB2, CASTOR2, SHROOM3, ANAPC16, SRP54, ALYREF, NEK6, IGF2BP2, GABPA, FKBP9, DHX36, ZBTB33, POLR2A, FNTB, CUTA, MIF, HMG20B, SLC6A6, RLIM, KIF13A, ITGB8, MIMS1, SLC25A5, HDLBP, SORBS1, GDF15, RNF114, PYGB, RBM28, DEK, CCT7, CIAPIN1, GNS, BTBD7, UBE2A, RANGAP1, MDGA2, TCAF1, DDR1, RPAIN, FOXO3, DTL, TRIM65, VPS36, TPR, RPS19BP1, SPG11, RRP9, MON2, IMP3, PPP3R1, STRN, KIF2C, THOC2, EPB41L2, ARL6, PM20D1, RPL10A, SMCHD1, BRAF, VPS13B, PEDS1, S100A1, FASN, MCM10, MDM2, HDAC10, FBXO8, SIAH1, CHMP4C, FNBP4, ZEB2, CPSF3, HELB, NOC2L, TIGD1, RAB5IF, SYNCRIP, GPR158, HSD17B4, ODF2L, TUBB, UBE2L5, MSH6, CEP57, PDCD6IP, RPS21, LSS, BTF3, FLII, CRYBG3, IMMT, EP300, CNPY4, BOP1, MYCBP2, TYMS, ATP9A, UFL1, EPS8, DKC1, SLC26A2, ZNF292, TFE3, SF1, FLG, RNASEH2A, VCAN, NDUFC2, ZBTB40, SLK, ATF6B, NOSIP, ZER1, PSMD13, CCDC141, ZNF622, THEMIS2, AZIN1, UTP3, NDUFA13, EIF3D, MLANA, HYCC1, TANC2, MAP3K21, PSMA6, CENPE, TDRD10, CCT2, APOC3, NUFIP2, FAM43A, VDAC2, DIS3, CXCL1, RPN2, PKD1L2, NFKBIZ, METTL26, C10orf90, PAPSS2, TRIO, CNDP2, TNPO1, DHX33, PCBP1, SSNA1, EXT2, TMEM94, DENND6A, SNX9, TRIM27, SDCBP, MED19, GMDS, SKAP2, EPAS1, XPO1, PTGS2, AP5Z1, TYK2, TMEM150C, RIOK2, TCTN3, RNF31, PUF60, RHPN2, TMEM214, RPS7, NISCH, SNAPIN, TNRC18, SQSTM1, SSRP1, TEX10, FASTK, EMC3, ETV4, RUNDC1, TTF2, SART1, MGAT5, CHD9, BPNT1, PIR, CYP1A1, NEMF, PLOD3, ADAM10, APOL1, ADD1, CEP170B, TPT1, ALG11, GEMIN4, SUGT1, UBXN11, ACOXL, SPARC, KIFC1, C6orf89, ATP6V1B2, RDH10, USP13, FMN1, LSM8, PDS5A, GOLGA4, DIP2B, ERBIN, ARPC5L, ATAD2, OPA1, TMEM147, LATS2, SRPX, SMU1, LBR, VCP, ANXA1, ZC3H11A, PPP4R4, ACLY, BAZ2B, IQGAP3, EIF4G1, ID3, PCDHB5, STRN3, TAAR2, PDK4, USP36, RPS6KA4, BPTF, BMP6, MAP3K1, RNF40, SFPQ, CPSF1, PSMB5, INTS4, CCT8, OTUD5, ASH2L, ETF1, UGGT2, RPS27A, KCTD3, GBF1, USP25, HNRNPR, TCF20, HEATR5A, AQR, SNRPA, CGGBP1, TXNL4A, NUP160, MAGT1, RPN1, HNRNPC, COPA, SNX30, PARP12, CTTNBP2, RANBP2, PSMB3, CCND3, NDUFB7, TLN1, VAC14, HEATR5B, GCLM, PCGF1, CIRBP, TOM1L2, HYPK, CNTNAP3B, CAND1, OGA, PPP6C, UQCR10, NSD2, KIF18A, CTNNAL1, UBXN2B, SLC25A11, STAG1, PGA4, PRRC2B, BACC1, SLC25A32, VIRMA, NRF1, GALNT9, HNRNPK, ERMP1, ST7, TNRC6A, MAGEC2, SERBP1, RNF139, AIFM2, TPCN2, G3BP2, RETSAT, SLC1A5, CNKSR3, DDX27, KBTBD2, TMTC4, EXOSC2, TAX1BP1, EDC4, HNRNPA3, GTF2I, MAEA, BCAP31, YDJC, CTSE, QPRT, CDK11A, IGF1, POGLUT3, CHKA, ENPP4, TGFBR2, REN, CA8, SMYD3, TRIM44, MACF1, SUPT7L, TMED10, SNTA1, HEATR3, TXLNA, NELFCD, ACTA2, ATP6AP1, SORD, ALG3, NAGPA, SRGAP2, ELOB, SNX18, ABCA5, DAZAP2, STAU1, NOMO2, PCDH8, COL4A5, CD59, RNF123, ALG8, TRPC1, ATM, DDX17, CDK2, COMMD9, RALY, TRIM24, MAML1, STK10, TEX15, ITGAV, MOCOS, ERAP1, HPS4, PTP4A1, ACSS1, PTBP1, RHOBTB1, KIDINS220, PI4KA, AP1B1, PRP4K, TCF25, CNOT9, TRPC4AP, ANKH, RPS5, NAP1L1, RFTN2, EMC1, AARS1, RHBDD2, CAPN3, ALG10, ARCN1, CRMP1, PLEKHJ1, NHERF1, SNCA, POLD1, JAK1, TIMELESS, PDXDC1, FASTKD3, CAPRIN1, PSMD11, ITGB5, RABAC1, SSR2, DAPK3, HDAC2, DCHS2, MATR3, TSG101, ZNF777, ECHDC1, SYNJ1, APEX1, ATR, PSMD8, ANO6, C11orf96, RFC4, DDX5, RPS17, TAS2R42, RAB5C, MCM7, PRPS1, TRIP4, TEX11, PSMC1, LGALS3, PTBP3, VPS16, ANAPC2, CNOT2, FSIP2, LPCAT3, GOLGA2, NDC80, NUP98, RDX, ATG7, TMEM60, BTAF1, ATP6V0A4, KIAA0930, GSTM4, IL4I1, TKT, HSPBAP1, RPL18, ARHGAP45, WRNIP1, NOP56, DHX30, MSH2, KIF1C, MOB1A, SFI1, GNAS, SOAT1, SLC37A4, HERPUD1, ITGA7, CCT5, ECHS1, ARHGAP12, COPB1, GPS2, SLC9A8, HRC, EIF3E, AP2B1, ACSL4, DST, CAVIN1, SRP68, RNF168, MAGEB2, DYNLL1, CD99, PLPPR4, CD109, RAB7A, FAT4, RPL24, ASAH1, HEXA, FUBP3, MRPL41, ZHX3, EPG5, SMIM30, MAP2K6, IFNAR1, OBSCN, HS1BP3, DHX16, UBL7, ATG13, FKBP15, ACD, URM1, TMEM14B, GOLGA1, APC, ARSB, DCTN2, SMTN, CMAS, RFC1, NUP93, OR4S1, HMCN1, EIF4B, SFR1, PSMC3, RTKN, PIGK, DRG1, ACTR2, H3-3A, STT3A, MELTF, CDC5L, MYLIP, NUMA1, AMDHD2, GTF2H1, REPS1, MYH9, FASTKD4, ZFR, CBX2, HNRNPLL, JAK2, NBN, DYNC1LI2, PCBP2, IKBIP, ZNF428, NONO, GIPC1, GTPBP4

Column: pnas.2208900119.sd01.xlsx-8-Unnamed_2
Caption: Dataset S01 (XLSX)  Click here for additional data file
Genes (1433): RBM12B, ABL2, PRKDC, HAT1, FCHO2, RPTOR, TELO2, SNU13, NPAS2, YWHAZ, TRRAP, PATL1, ANAPC1, ZHX3, VPS13C, EXOSC4, RPN2, ELMO2, TYMS, EIF3E, NAA20, FHIP2B, SNAI2, PRDM4, ZBTB7B, DCAF1, CENPE, CSTF2T, RPRD2, OSBPL10, RTKN, FERMT2, BBS1, EXOSC10, TUT7, FTO, SZT2, C2, CRTAP, SOX6, PRKAG1, PDK4, HDAC10, CCDC14, DDX52, EIF2S3, PIKFYVE, RICTOR, CASTOR1, ATP6V1G1, AASDH, PDIA4, SUMO2, MISP3, PRUNE2, DAB2, TAF2, ROCK2, TXNL4A, PPARGC1A, GUF1, HNRNPL, SREBF1, TNPO3, SNX25, LRCH3, MMADHC, TMEM147, GGNBP2, SFPQ, YME1L1, ACTL6A, DYNC1H1, ZNF777, CD99L2, SSRP1, PTTG1, MTX1, ZNF827, PTPN13, CELSR1, CLK1, EHHADH, TKT, AP2S1, MAEA, CCNB2, MAP1B, TFRC, TAP2, ZMYM2, OCA2, ARL2BP, CDK7, ANXA1, XPO1, APEX1, KARS1, ESCO2, PDCD6IP, DCT, GPR143, FANCI, HMGCS1, S100PBP, KLHL36, PRPF6, PRELID3B, GRHPR, G2E3, TNPO2, SENP7, SLC30A7, NDUFC2, UIMC1, CRYZL1, ADAT1, ATR, NT5C2, CHD4, AP1G1, SLC45A2, ARHGAP35, GNB2, TPP1, SEC23B, NDC80, EXOC4, GOLPH3, PARN, EXOC6B, GAPDH, RBM4B, COPS7A, WDR18, IFT27, RMC1, UEVLD, DNAJC10, KYNU, CAPN2, GPKOW, USP24, PPIP5K2, COG4, HEATR5A, NIP7, BICD1, CLASP1, CLTC, KLHL21, YY1, PPP2R5C, NAV2, TANC1, CKS2, SIK2, CREBBP, DDX27, TRPV2, TUSC3, PRCP, DIP2B, CHTF8, MICA, HSDL2, CLCN7, DUS1L, DAZAP2, HMG20B, UBA6, GRINA, MAGEA12, INTS15, EIF4G1, MYL6, MCM4, TCTN3, EIF4A3, MYO10, TUBA1B, VMP1, VIRMA, NCLN, SMYD3, NAP1L1, BAG5, RSL1D1, TRAPPC2L, PSMB3, NPAT, MYH9, GOLGA4, DUSP5, MON2, SNTB1, PIK3R1, RNPEPL1, STXBP4, RPL19, AKAP9, PI4KB, EPS15, TTYH2, MSH2, AP1B1, PGAP1, CAVIN1, RNMT, DHX30, SWT1, CLPTM1, VMA12, TMEM9B, YTHDF2, POLD2, SURF1, ANKHD1, GTPBP4, PUM3, TRIM44, TMEM214, UTP4, TNKS, PLEKHH1, DLGAP4, LIMCH1, MAF, CNTRL, TRIM37, ERO1A, FAT2, UGGT2, PLOD3, ELP1, VAT1, IPO8, PKN1, IARS1, DHX9, GPNMB, HPS4, COPZ1, TMEM41B, SFR1, FAAP20, POLR3C, LMO4, EVI5, APP, MLX, STXBP1, LYAR, MADD, UTP18, ATP6V0B, KTN1, UMPS, TRAF7, MACF1, SEL1L3, CCT2, CHCHD10, HNRNPC, THOC6, PKMYT1, TDRD7, VTI1B, DNASE1L1, TCF20, GPN1, PABPC4, DDX11, NMRAL1, STAT3, BTAF1, MAN1B1, H4C1, TFAP2B, TCF12, STAG1, AQR, TBC1D10A, TSNAX, MOV10, THOC2, PLK2, PSMC2, MED6, RAB38, C19orf25, ATP6V1C1, IGBP1, MIMS1, WDR72, RPS16, GNAS, RANBP6, SNW1, UBR2, KIF5B, APC, FLOT1, SYNE2, H2AX, IGF2BP3, NUCLEOLIN, PSMA6, RANGAP1, CNDP2, CBX2, BUD23, MED8, DKC1, ZNF106, EFR3A, ANKH, DGCR6, COQ9, CDK5RAP2, ERLEC1, NEDD9, SCARB1, EXOC2, RETSAT, NUP50, PALS1, RPL12, TYSND1, SYNCRIP, GREB1, RRM1, AKAP1, SNRNP200, SHMT1, ANXA2, CFAP97, RPS21, RPAP1, PSMD2, VAC14, RIOK2, SLC25A13, CAPN3, SMPD2, HYKK, SLC1A4, SMC4, INTS1, KIFAP3, PUF60, TMCO1, PAIP1, CSDE1, ALAS1, NCBP1, TEX10, SEL1L, PRKAR1A, GPATCH11, ILF2, ZBTB33, SAE1, CNPY4, DNAJB1, PRR14L, UTRN, ARID4B, SHQ1, VGF, JAK1, SNX18, AK2, DNAAF11, CLP1, TNPO1, SF3B3, SMNDC1, MLANA, PNN, TFR2, SFI1, AURKB, CDK2, PSMB4, VPS13A, TRIM26, NR4A3, TPI1, RNPEP, GATC, BAHCC1, PDXDC1, SPHK2, STK17B, SDCBP, GPAM, KIDINS220, TPCN1, NDEL1, CDK2AP1, HSF1, CPXM1, WASHC4, MED16, GTF2H5, MTHFD1, CCT5, USP7, C20orf96, POLA2, TRIM28, HERPUD1, TMEM167A, PIGT, BTD, USP14, MEN1, NCOR2, TRIP4, PIR, ZFYVE1, ACLY, DHX38, DDX55, ZWINT, CTBS, SELENON, OPA1, TUBGCP5, INTS4, PLP1, ABCF3, SRA1, NOMO3, MAGEB2, AIFM1, NUDT19, ITGA7, PSMD13, HNRNPA2B1, NUMA1, MED23, LRPPRC, NSUN2, BHLHE41, LGALS3BP, PPP6C, PRPF8, MRPL12, TUBGCP2, DHX40, PRDX5, SMC3, POGLUT3, FKBP15, TIMM50, FN1, NUDT13, RPS17, NUP133, ARID4A, OTUD5, NPLOC4, KIF3A, NOL10, SLC75A1, COPA, ATF2, APPBP2, MCC, ATP6V0D2, ANKMY2, TSC2, RNF20, SPTAN1, HARS1, NAT10, CD2BP2, GIT2, ATG2A, TRIM24, ST13, CD99, ATP5F1B, MED24, LONP2, ABCA1, EXD2, HTRA3, CALU, PHF3, MFN1, RASAL2, IDE, MCAT, TCF25, TNRC18, RUSF1, DYNLL1, ZER1, MRPL36, FASN, DDX49, SRP68, LEMD2, CRAT, HOOK3, COX7A2, DENND6A, KPNA2, PTBP1, TRIM2, EFTUD2, SOX10, NQO1, FMN1, TARS1, RB1, ELF1, CNOT1, VPS37A, NRDC, DDR1, CNPPD1, CHPF, MCM5, MAD2L2, PSME3, HDAC2, KRT1, TSEN34, POPDC1, SPHK1, RINT1, MIF, DCTPP1, AMDHD2, CDK12, KLHL20, AP5Z1, PSMD14, TARS2, NUP98, LRRFIP2, ZBTB38, AAAS, SECISBP2, RADX, NAA25, CAPRIN1, TRAK2, PGK1, TWF2, KIF1B, ECHDC1, CHST14, RNF213, ROPN1B, RPS3A, GNB5, TYRP1, ABCA5, UBR4, PLPPR4, NPC2, KDM3B, USP34, JPT1, FKBP9, NOP56, DDX3X, TMED9, ABCF2, TNRC6C, EEF1E1, ARPC1B, COL4A5, KDM5A, S100A1, SCFD1, IMP3, RTTN, ARRDC1, TJP1, PSMB7, TPCN2, TMEM67, HYCC1, TCAF1, GAK, UNC45A, SLC5A1, SRP14, MAGED2, SART1, ODF2L, EXOSC7, CCT3, MYO1C, SSH1, H3C1, NAE1, FAM50A, PXN, MBOAT7, KLHL8, NXF1, NOB1, MYO5A, ORC3, TAB1, HPS5, PPP1CA, NCAPD2, DHX15, BAG6, DCTN1, DENND10, SIAH1, TIMCC, NFYC, NELFCD, PLEKHA8, RAB14, EMC1, NOC2L, HADHA, UBXN8, STAU1, CCDC91, TPR, HSD17B11, SEC31A, NF1, NUP107, KDM1B, ARHGEF18, EMC3, ISOC1, STEEP1, HGH1, ELL, MAMDC2, ZNF292, HEXB, HIBADH, ELP5, HSD17B4, NOL11, ATP1A1, FOXO1, RNF216, FAM43A, EPB41L2, CPNE3, RHBDD2, FIS1, S100A11, CEP250, USP9X, RRM2, PSMC1, ERGIC3, NOL6, EFR3B, MCM7, BTG1, ATP6V1H, TONSL, CSPG4, GART, PAPSS1, FBXO21, C6orf89, RAI1, COMMD9, SLC23A1, COPB2, NDUFA5, SACK1H, NUFIP2, WDFY3, NBDY, SRP54, CNBD1, GEMIN4, LARS1, ARHGAP12, SPG11, SMARCC2, EDC4, VAPB, PHF20L1, VIM, CFL1, MSH6, HNRNPR, KLHL12, DHX57, BBS5, SRPX, HEXD, LDHA, SYP, NOP58, EIF4A1, SPTLC1, CAPZB, BRWD1, XRCC5, SELENOF, CPD, ANKS3, ASH2L, SDF4, HNRNPAB, RAB7A, NKIRAS2, USP25, RAB11A, RSU1, IFI30, PSMB8, PBRM1, SSB, GIPC1, RHOBTB3, DCAF13, RPS7, TBCK, SGK1, EXOSC2, TMED10, MAFG, EPS8, SMS, HNRNPLL, ANO6, SATB2, AARS1, BUB1B, COPB1, STRN3, NAPB, PDS5A, MGAT5, PCBP1, NAP1L4, RAD21, DEPDC1B, EIF3D, RPS3, DCTN3, UBR5, GMDS, GUSB, RPL10A, FUBP1, DRC10, CAD, MRPL19, PEDS1, KNTC1, KLHL13, WRNIP1, NIN, PATZ1, URM1, IL6ST, TNRC6A, SOAT1, BZW2, PWP1, MRPS7, SRXN1, KDM5B, MYCBP2, PAQR4, IMMT, STRADA, NUP205, NES, UQCC5, PHB1, COPS6, CDC42EP3, USF1, RAB5IF, NDUFA6, EHD2, EIF3F, OGG1, ACTB, INF2, MYH4, LGALS3, RPLP0, GMPR, TRIM23, CIRBP, PSMD1, RFC5, PCBP2, EIF4G2, DHX8, NDUFS5, ZFYVE16, HNRNPK, CLIC4, ACSL3, SPAG9, AAMP, BTBD2, CCDC22, ESRRA, NUP214, SCRIB, WLS, MBTPS2, EIF4G3, RPN1, INTS3, DNMT1, GPHN, CTSD, MEGF10, ATIC, FARP2, SPTBN1, ATP6AP2, BTF3, TPRN, ZBED5, TACC3, ABCB8, EIF4B, KAT14, CDC42BPA, PSMG1, STK3, CCNB1, YIF1A, PKD1, ALG8, CLN5, BACC1, YTHDF3, DDB1, PARP4, SLC5A6, RPS5, ANKRD44, UBA1, METTL26, CPSF3, MOGS, EXOC6, SF3B1, CDC42EP4, PRPF19, PTER, HNRNPD, RHOBTB1, ATRNL1, NENF, GLYR1, STRN, CYP51A1, TAF6, CLUH, ICE2, VPS13B, CPSF2, RPL18, KATNIP, NPC1, UBL5, CNTNAP3B, CA8, IER3, MRFAP1, PABPC1, HMCES, WDR19, RBM26, BABAM2, STAT5B, ATP6V1A, SLC38A2, HMMR, SETD7, C2CD3, SNX30, CDC16, SBF2, KCNK18, MARCHF6, PELP1, EPHA10, RPS12, URB1, MET, ZNF318, PCNX4, PIGQ, CASKIN2, RASSF8, AIMP2, RPL5, CPM, PEX26, RHOC, TIMM17B, PRELID1, BLOC1S1, NUP160, APOL1, ANK2, MITF, UBE2S, AKAP11, SLC35B3, VPS50, ELOB, RBM28, SGK3, CHD6, SLC38A10, DDX46, MYLIP, ASB6, VPS35, PCBP3, STAT1, CLIC1, ABI2, STXBP3, P3H4, FANCC, ADAM10, DST, AK3, CDV3, IL16, CMAS, XIAP, PEX3, CEP192, SESN1, BICD2, IFT172, GTF2H2, RAB5C, STK11, IWS1, BCAP31, PNMA8A, CAND1, LMNA, PRAME, FBXW11, TYK2, RMND5B, UHRF1, PANK2, TIMELESS, CCT6A, ATP6V0C, GPM6B, SEC24C, CEP104, KDM1A, XYLB, POMP, PSME4, IRS2, LBR, TTC28, MAPRE1, G3BP1, IP6K2, SDHAF3, LTAP1, TIMM23B, CPSF1, AZIN1, ZC3HAV1, SAMM50, BRAT1, HSPA4, MKI67, ACBD6, STX18, RPL30, CGGBP1, SETD3, ALYREF, STAT6, USP10, EP300, PAPSS2, SIL1, PMP22, ALG11, UBE2NL, CPQ, MFSD12, SHCBP1, PMEL, FASTKD4, VPS28, PSEN2, NEFL, IQGAP3, VDAC2, ITPKB, UBE2T, SASH1, NFE2L2, ELAPOR2, ATP6V0A4, TPRG1L, KPNA6, FBXO32, SEM1, VEPH1, CSNK2A1, HNRNPDL, PLD1, ERBIN, NAV3, DYNC1LI2, HEATR5B, KMT2D, SNRPB2, STMN1, SMU1, RPS10, HEATR4, URGCP, COPG2, JUP, SRPRA, GNAI3, OPTN, ZNF428, ETS1, CD59, TRIM11, NT5C3A, NSD3, KIF2C, PFDN5, UBE2B, PCNA, DHX36, RRBP1, MZT1, SLC25A3, RTRAF, PPP1CC, CHD7, ITGAV, EPHX1, PIGK, MELTF, ETFB, SSNA1, AGL, RBM34, COMMD8, NUP93, DEGS1, HEATR6, SKAP2, SQSTM1, SEC61A1, COPS8, RALGAPB, RPL24, DFFB, DAPK3, MSMO1, INTS13, TSC22D3, CNOT9, TTYH1, ILRUN, ARF6, CPNE8, NCAPG, DENND5B, SLC49A4, CCNI, CIB1, PGS1, TOP2A, ANAPC16, SSR4, HSPH1, KANK2, AP3M2, TRIO, DTNBP1, GPR158, PREPL, KIFC1, WDR47, HDLBP, RBBP4, MGMT, IBTK, RABAC1, ARF3, CCT4, TRIM5, GPS2, NCKAP1, PPP1CB, THTPA, SNAPIN, CDC5L, ARHGAP11A, RNF40, SEC11C, STK39, TOP1, INTS5, TAX1BP1, TMEM229B, CUL7, TAF8, TIMM17A, TYR, DROSHA, MDN1, ZNF638, ZFYVE27, OAS3, CENPF, ARHGEF26, TBC1D16, NADK, CAMSAP2, PDCD7, PLXND1, POP7, CCT7, GPD2, SERPINB6, POP1, VPS33A, EXT2, ARL6IP1, SPRTN, PHRF1, FDPS, IGF2R, FAM199X, RPLP1, PTPRK, H1-0, PDCD5, TRIM65, ARPC4, FAM91A1, OGT, NUF2, SMCHD1, SPCS2, ATP1A4, TMEM164, COBL, POLR2A, SMIM30, COPG1, GSPT1, PCCB, SLC25A6, FLNA, CUTA, AHCTF1, SF3A1, PLEC, REXO5, FRG1, PJA1, HSPA8, PKM, RTCB, ANP32B, CTNNB1, SUGT1, RAC3, UBE2A, CTSE, PPP2R5A, LRRC47, REEP3, CAST, PPCDC, TMEM69, MED19, WASHC5, ATP5MF, HSP90AA1, UBR3, BCL6, GDF15, PSIP1, ORMDL2, MED12, FNDC3B, ATP6AP1, DYNLRB1, SLC26A2, ADD1, DPP8, PCDHB5, DHX29, GTF3C2, EIF3CL, VWA8, ATP6V1D, DENND5A, IPO9, ZBTB37, MCM10, ALDOA, UBE4A, IQGAP1, RPL35, FBXO8, PPCS, NFE2L3, PCNX3, TLN1, QSER1, ETF1, SUPT5H, ZC3H7B, SLC25A32, TMED2, MED20, TANC2, GCN1, PPP2R1A, TFCP2, SSH2, GTF2E2, PTGR3, CUL4B, TRPC4AP, FGFR1OP2, DDX39B, SUPT6H, SENP5, USP36, CENPB, ATOX1, RBM23, KLHL15, USP16, KBTBD2, PSMC3, NUP155, ATP2B4, RNF145, SND1, HSD17B14, SLC35F1, ZNF143, TRIM33, SNX17, SECISBP2L, SCOC, IL1RAP, CROT, KIF11, CHCHD6, SRGAP2, RIF1, MAGEC2, IFT57, ATF6B, SHC1, RANBP2, SLC5A4, ARSB, NCSTN, AVL9, LIG3, USP11, NIBAN2, DIP2A, ECHS1, HEXA, IGF1, MTO1, AP2B1, TRIP6, EIF4H, KCTD3, BTBD9, PPFIBP1, BRCA1, BCAN, TBC1D20, RFTN2, IFT81, BCL9, TSLIG3A, TYW2, MTHFD2, MAGED1, GPX1, NISCH, FARP1, LRRC45, LPP, POLR2J2, NUDT14, AAGAB, DUSP7, ATP6V0D1, EXOSC6, TTC19, MINDY4, VPS29, LSM12, H2AZ1, ZNF746, CTNNA1, PSMD8, USP22, GBF1, EPG5, XPO6, ANKRD52, NDUFA11, FIRRM, TTF2, DDX5, WASHC1, ODF2, ATL2, ZYG11B, MRPL43, UBA52, NDUFA3, SYNM, PXMP4, RFX2, CYGB, RPS8, LPIN1, TSPAN16, KDM4B, PARP12, WWTR1, IKBIP, EIF5A, RPL3, SORD, ISOC2, ZFR, NMT1, TPX2, MYO18A, PTBP3, CEP57, TEP1, OS9, NOL8, HIP1R, SSR2, NEK6, HORMAD1, PCBD1, MYO1B, HSPA1A, CTTNBP2, SIGMAR1, NCOA4, HSPBP1, SEC14L1, ARMC9, BSG, PYGB, XPO4, WDR26, METTL9, CPN1, NONO, ERGIC1, SMTN, KLHL7, THOC5, LSM10, EML2, ANKRD17, H2BC1, ELMO3, GPR146, HIGD1A, SYT13, EIF3H, TMEM94, NPM1, QPRT, PFKP, RAN, ASCC3, GNPAT, INPP5F, DDX17, HNRNPM, ATRX, MKRN1, BTBD6, SON, KRTCAP2, EEF2, GPN3, NDUFB4, PICK1, GM2A, PLS3, WDR3, MAP2K7, GTF3C1, ANP32E
